Gene lists read by software from the paper's tables and supplementary files (Rummagene). Names were converted to human gene symbols, whatever the organism studied; row order is not kept.

Genes (6): BDNF CNTF CRYBB2 FGF2 GDNF SERPINF1
Column: biology-10-01181.nxml--Neuroprotective_Factor
Caption: modified to overexpress NTFs represent another strategy to continuously administer NTFs to dystrophic retinas (**Table 1**)  Promotion of RGC survival with genetically modified cells in vitro and in vivoBDNFCNTFGDNFIGF-1FGF-2PEDFCRYBB2

Paper: PMC8615038
